Source: Rummagene, which extracts columns of genes from supplementary tables. Genes are given as human symbols even where the study used another organism, and not in the table's order.

Genes (821): RARA, NPIPB3, RPL11, RALA, BCAT1, RBPJ, IL16, CPVL, ACSS2, GPR65, THOC3, MS4A1, NIN, RAB6A, SLC6A6, CORO1B, ST3GAL6, UBE2F, SLC20A1, TXNIP, PSMA4, FAM53B, FDPS, DNASE1L1, CD36, ARHGAP27, XYLT1, PSMB8, ZXDB, BST2, PTGS1, HLA-G, HMGB2, KDM7A, TRIAP1, VCP, SLC25A6, SGK3, IDS, ARL4C, KATNB1, NAPA, SIPA1L3, S100A12, SLC29A1, IFIT1, OPN3, SLC48A1, XRN1, LILRA2, HLA-B, SIGLEC10, PIAS4, H2AZ1, CD69, PRKAG2, SGK1, TRIM21, PRDM2, RIOK3, ARHGAP26, USP36, DNAAF2, CYTH4, TNFRSF8, TRAF5, CHST15, POP5, NAMPT, SVIL, TACC3, ILF2, KIAA0513, RDH11, APEX1, SLC35D1, TNF, TBCD, PRC1, SCP2, UBE4B, FGFRL1, SLC25A43, HLA-DRA, TBXAS1, PLEC, HERC2, HNRNPK, HERC3, TREX1, GPD1L, KLF2, LST1, CTSL, GTPBP2, WAS, ST6GAL1, TENT2, DBI, PRF1, DAPP1, ANPEP, TSEN34, PLK2, EIF4B, PYGL, TAP1, SRGAP1, NPHP4, SSH2, SMG1, PNP, MYD88, DUSP6, PEDS1, CES1, DYRK3, RNF40, SNRNP25, NID1, HK3, TRIM8, IL12RB1, SLFN5, JMJD7-PLA2G4B, TCF7L2, AREG, PLD2, CNPPD1, TMCC3, UGCG, RPL3, PIAS3, TMEM39B, PML, ALOX5, SLC25A40, CALCOCO2, LGALS9, IL15RA, DAG1, LATS1, SORD, SKAP2, H1-3, DNPEP, GPI, EML2, TMEM205, SUGP1, DGKG, CDC42EP2, SPTBN1, CD4, FLVCR2, UROD, KCNAB2, MON1B, TRPC4AP, SHFL, SH3TC1, TARDBP, RBM47, YIF1B, TIAM2, JADE2, ARRB1, ITGB7, ARHGDIB, TIPARP, ACLY, QPCT, PPME1, SRGAP2, KLF4, COPA, GPR183, WARS1, IRF5, CX3CR1, NOPCHAP1, TGOLN2, IQGAP2, SULF2, HMBS, GSN, IDO1, BCL2A1, TMBIM1, IRF2, GOLM1, GMIP, AXL, RPL7, FCGR2A, MYO1F, XYLT2, NLRP12, HHEX, PIK3CG, RHBDF2, CTNNBL1, CTSZ, SH3PXD2A, TAP2, RNF149, FXYD5, OTULINL, GTF3C2, GIMAP8, AP1B1, DSE, STAT6, PON2, HMGN3, CKB, TMEM268, PDK2, NBN, IFI27, SQOR, ITGA5, DAPK1, PTBP3, ATXN7L1, PATL1, MACROH2A1, MYLIP, FLOT1, MYH9, MAST3, ITGAX, FLT3, VAV3, SECTM1, G6PD, USP21, AP1G2, TSEN2, PLCB2, ABCC3, GAB1, CMTR1, LARP4B, CKAP4, RGCC, CLTB, ZNFX1, RHBDD2, LAPTM5, MED12, RAB4B, HSPA5, GRK6, SAMD9L, ALG12, SDHA, CRKL, PTPRC, MS4A6A, MKNK1, KLF7, GLUL, FOS, TRIM14, RMC1, KHDRBS1, OGG1, UBASH3B, ZFP36, ANXA1, FRY, P2RX5, MACIR, HLA-DMB, LILRA6, SIAE, EXOSC7, BAZ2A, BSG, RIPOR2, REL, EML3, CREB1, ATF6B, FGD2, KAT7, MTSS1, C1orf216, PDLIM5, VAMP2, BLVRB, CRYZ, MLEC, LYN, CHTF18, NECTIN1, SLC24A4, SH2B3, RB1, EIF1, SUB1, ANGEL1, FLNA, CALHM2, AKR7A2, S100A8, FOSL2, IGSF6, CDKN1A, KRT10, CDK17, KLF11, SLC11A1, TNFRSF1A, PLEKHM1, PSMB9, SLC44A1, DXO, ARHGEF2, FOXJ2, CDC42EP3, ANP32A, PECAM1, NEK6, TNFAIP2, DICER1, STX11, BTN3A3, HNRNPU, ENG, LY6E, S100A9, PVR, HLA-F, SEZ6L, IDH2, HLA-DRB1, LEPROT, TPP1, CPEB4, GOLGA8N, CNP, OSM, APOBEC3C, ABHD16A, ITGB2, NUAK2, TMCC1, SASH3, DOK3, SFT2D2, ABHD2, CD180, MAPRE2, RTN3, INSIG1, NPIPB5, HSPA4, ITPRIP, NR4A1, AIM2, CLCF1, JMJD8, RNASET2, CXCL16, STIM1, DDIT4, ARHGEF3, HPS4, BCS1L, MX1, TSC2, IL13RA1, TRAPPC9, LMNA, FES, NDUFB8, CORO1A, YPEL2, THEMIS2, NOTCH1, HSPE1, PSMA3, HAL, KCNN4, PTGES, BRD3OS, HLA-C, GMCL1, GEMIN4, SLC18B1, CSF2RA, RAVER1, SGSH, NFATC3, CD33, RNF41, ARHGDIA, SNRPD3, PILRA, MAFB, IL1B, KLRK1, RAPH1, ALDOA, GNG2, SLC25A37, MTMR3, HLA-E, CEBPD, LGMN, MYO1G, SCARB2, SLC19A1, ELF4, ABCC5, FUT4, BLMH, CYP2S1, TSC22D2, JUN, SF3A3, TESK2, MCUB, CLIC2, PIK3CA, HYCC2, ERVK3-1, IRAK3, EMP3, FMC1-LUC7L2, SERPINA1, KMT2D, RIN3, DNASE2, PREX1, NDUFB6, HERC6, SNX1, TLE3, KAT8, SLAMF7, GSTK1, CD247, PPM1H, CFD, TOP2B, CD52, DLAT, PHACTR1, OAS2, GALNT11, ARAP1, SLC16A3, USP15, RGS2, PRKCH, EBNA1BP2, NUCB1, RNF122, LILRB1, PLXNB2, PKD1, ANKHD1-EIF4EBP3, SASH1, HEXA, CD46, SERTAD2, FHL3, CYBRD1, DHRS4, PITPNM1, PRCP, ID1, FCGR2C, TCEAL8, HCFC1, SLC2A6, PIM1, TMTC1, ADAM28, CCR2, LRRC25, CHST7, VEZF1, BAIAP2, OAS3, PDK4, PTK2B, CD44, CSF1R, DDX39B, SMAD1, BAG1, PNPLA6, TBC1D2, NINJ1, ANKRD36B, EPOR, TPD52, CD99, PGM1, ETS2, BTN2A2, DENND1B, SLC29A3, CDA, GNS, XRCC1, IFT20, PPM1F, USP42, CDC42EP4, LDHB, SAMM50, ARMC7, ZNF202, PRAM1, PTPN6, S100A4, USP13, RAB34, SCN9A, TUBB4B, SDSL, RPL23, TTYH2, TUBGCP2, RAB8A, OSBPL7, VSIR, PLK3, PIP5K1C, ACO1, QSOX1, PPM1L, CCSER1, SH3BP5, DNAJB9, GNA13, PMAIP1, HENMT1, GZMA, CBFA2T3, TOP1MT, ZMIZ1, ACTA2, GNL3L, CCT3, PPP1R18, DUSP7, MYO10, ATP6AP2, FLI1, TFEB, LAIR1, PTPN2, SLC37A4, NT5C2, BAZ2B, HEG1, FYB1, ALDH2, ACVR1B, ZNF296, SEL1L3, ERAP1, BPGM, HMOX1, MOV10, GOLGA4, SIDT2, GAK, CNPY3, ODC1, TMEM131L, ALDH1B1, TRIM62, RGS3, CBL, HEXB, GLS, CSTF2T, SELPLG, EIF2AK2, MLC1, MBD5, ZFHX3, ADI1, HLTF, TMEM14A, PRRC2A, RHOF, HES4, COPZ1, NLRC5, CTDSP1, MTDH, HBS1L, UBE2L6, NUDT1, MIDEAS, PLXNA2, SLC37A2, DENND3, MYLK, ATP1A1, SOD2, LGALS3BP, VPS45, BRD4, LY86, C5AR1, FURIN, CUL1, MSR1, TFEC, ACADVL, IL10RA, DHX57, STK36, COLGALT1, CLK1, GORASP1, NHERF1, SH3BGRL3, PREP, ABCD1, POLRMT, SEPHS2, CYBB, TAPBP, CAMTA2, DNASE1L3, RUNX3, AMPD2, LRP1, NEDD9, CISD1, CTSB, CD14, CNDP2, CYB5R3, SPN, IRF1, COMMD3, LFNG, OGFRL1, SLC44A2, CASP5, PPP2R5D, CTSA, EAF2, SP110, MNDA, GALNT4, NOL10, NOD1, HIPK2, SMOX, SLC35E2B, SPATA6, MAU2, MCOLN2, PLAGL1, ITPR2, MAP2K5, DHTKD1, P2RY6, LPCAT3, EVI2B, RHOC, CD164, TMBIM6, PRMT2IP, EIF4EBP2, JUNB, SIGLEC7, TRIB3, LILRA5, RAB5B, CUX1, DDB1, ANXA6, PSME2, ARAP3, TTLL3, FBLN1, SLC46A3, DTX3L, KARS1, G6PC3, GAS6, FRAT2, LTA4H, IRF2BP2, PIK3CD, PPA1, TTYH3, LPGAT1, WSB1, TPST2, LILRB5, GOLGA8A, BRAT1, HFE, BBX, MED16, TIMM10, HMGB1, CSNK1G1, TICAM1, AGO1, RAC2, PEX2, FBXL15, CYP51A1, SPINT2, TUBB, CALM2, MARCKSL1, TNFRSF1B, ARL4A, PTPN1, KLHDC4, NADK, AFF1, CD72, CCDC32, PRKD2, PLBD1, PIK3IP1, SLC1A4, GPBP1, STING1, CYP1B1, B2M, PNPT1, HIKESHI, PFKFB4, VAMP8, NME4, CTSS, LILRB3, PFKP, SLC2A11, CDKN1C, PDPK1, PLCXD1, GTPBP1, AGTRAP, FAM110A, TESC, CD163, NAP1L1, UCP2, ATF4, DNMBP, SPARC, PAPSS2, RNF24, CAMSAP1, HIBCH, CDC50A, HSPB1, OGFR, PPP1R15A, LONP2, PPBP, ZNF710, RBM8A, APOBEC3D, CST7, TOB1, HSPA9, DPEP2, RALB, CPM, DUSP1, RASGEF1B, PPP3CC, PELI1, BLTP3A, C3, TXN, RXRA, MCOLN1, LRMDA, PABPC1, RGS1, ELMO2, ADA, MVP, PDLIM7, STAT3, SRCAP, SELL, P2RX1, RPS11, ITM2C, C2, SLC2A3, CASP2, NTHL1, SH3BP2, UBA6, LDB1, NXF1, FABP5, LAT2, CHSY1, GIMAP6, ALOX5AP, FGD6, SFXN3, FCGRT, BAZ1B, ITGA4, NFAT5, RCSD1
Column: 41467_2020_16217_MOESM7_ESM.xlsx-ISG_mDC-Unnamed_1
Caption: in each of the analyzed cell types. We observed that 165, 30, 129, and **4**  Supplementary Data 4

Genes (182): CDC42EP2, CD4, ACKR3, ARL4A, HSPA13, GDE1, PLEKHM1, NCOR2, GOLGA8N, CD74, LILRA6, MTMR11, VAMP2, RPL23A, KDM6B, IL16, CORO1A, SLC19A1, TPP1, SLC2A6, IL10RA, AHNAK, LSS, MYO1F, CYTIP, SELPLG, RAB6A, CYP2S1, KMT2D, SF3A2, PPM1H, EEF1B2, ADA, STAT6, RPS20, ALOX5AP, RAB11FIP1, ALG12, SH3BGRL3, ARHGDIA, ITGAX, UBTD1, ADAR, PLEC, MYLK3, IRF5, ANGEL1, IDH1, RPL4, EEF1G, ATF4, PITPNM1, SERPINA1, ITGA4, SLC27A1, YPEL5, TRAFD1, PRAM1, WAS, LTB4R, ZFP36, LAPTM5, RPL27A, STK24, CD52, ZNF296, FOXJ2, RPL13A, TICAM1, TRIM8, CEP152, RPL19, TTYH2, PABPC1, RGS2, DOK3, BAZ2A, BCAT1, SRCAP, PNPLA6, LILRB3, ST3GAL6, CASP2, SH2B2, ARAP1, CDKN1A, ANPEP, HAL, AGFG2, RPS27A, AAK1, ITPRIP, SRGAP1, RNF24, LRP1, NR4A1, DDX39B, SORBS3, CIITA, PEDS1, RARA, FCGR1A, BHLHE40, ATF6B, SRGAP2, ATP6V0A1, ARHGAP27, C12orf57, HIBADH, LILRB1, TNFRSF1B, LILRA5, CTDSP1, EIF4EBP2, FOSB, PRMT2IP, PPP1R15A, PML, TSC2, FHL3, IFIT1, ATF3, RPS13, TBK1, CLK1, C2, PLIN2, ZNF444, TMEM109, CSF1R, RAB5B, RMND5A, IFIT3, PNP, VCAN, NHERF1, TFEB, BST2, RPL13, MYH9, RIN3, NCAPD2, MINK1, RPL14, MYCL, NPIPB5, NFIC, TNFAIP2, NFATC1, GPC4, HENMT1, VSIR, IFI35, ARID5A, MSMO1, HCFC1, EVI2B, HLA-DPA1, P2RX7, TTYH3, PPT1, RPL5, IFIT2, TAPBP, TMEM107, CASS4, RPS11, HCAR2, PPP3CA, C1orf162, SIPA1L3, AP4B1, PLK2, CUX1, LMAN2L, PID1, FXYD5, HMBS, JUNB, AGAP3, AP1B1, PLAGL1
Column: 41467_2020_16217_MOESM7_ESM.xlsx-ISG_mono-Supplementary_Data_4_Interferon_stimulated_genes_in_monocytes_between_ZIKV-infected_and_ZIKV-uninfected_patients_FDR_0_05_and_log2FC_0_58
Caption: in each of the analyzed cell types. We observed that 165, 30, 129, and **4**  Supplementary Data 4

Genes (183): MYCL, ALOX5AP, BCAT1, TTYH3, MTMR11, CD4, AP1B1, RPL13, CTDSP1, HLA-DPA1, SRGAP1, CD52, ATF3, C1orf162, NCAPD2, ARAP1, SORBS3, YPEL5, PLEC, PLAGL1, ALG12, LTB4R, PABPC1, TBK1, PITPNM1, RPL27A, AP4B1, LILRA6, PRAM1, VCAN, ARL4A, FXYD5, NFATC1, RAB5B, BST2, RPS20, SLC19A1, PNP, SLC27A1, RNF24, KMT2D, HIBADH, UBTD1, CYP2S1, PRMT2IP, FCGR1A, RPS13, MINK1, GDE1, ADAR, RPL23A, HMBS, EEF1G, RPL5, CDKN1A, C12orf57, ZNF296, ST3GAL6, SH3BGRL3, IL10RA, SRCAP, AHNAK, CSF1R, CASS4, IFIT1, ITGA4, WAS, RMND5A, RAB6A, ATF4, PID1, EIF4EBP2, NPIPB5, ACKR3, SLC2A6, HCAR2, HAL, AGAP3, MYH9, ARID5A, VAMP2, BHLHE40, LMAN2L, TAPBP, RPS27A, PEDS1, NR4A1, SRGAP2, SF3A2, TNFAIP2, CUX1, VSIR, CYTIP, MYLK3, STK24, HENMT1, SERPINA1, P2RX7, KDM6B, RAB11FIP1, ANGEL1, RPL4, MYO1F, HCFC1, CASP2, PPP1R15A, BAZ2A, DOK3, DDX39B, SELPLG, TNFRSF1B, EEF1B2, IFIT2, LILRA5, TRAFD1, TFEB, ITGAX, TTYH2, ARHGDIA, GPC4, JUNB, SH2B2, LILRB3, LAPTM5, PLK2, ATF6B, CDC42EP2, RPL14, TRIM8, NHERF1, PLIN2, ITPRIP, AGFG2, STAT6, FOSB, CLK1, LILRB1, IFIT3, NCOR2, CEP152, TSC2, RGS2, ARHGAP27, PPT1, RPL13A, RARA, PLEKHM1, TICAM1, ZNF444, NPIPB3, LRP1, AAK1, SIPA1L3, CD74, MSMO1, RPL19, CORO1A, HSPA13, PPP3CA, FHL3, IL16, IDH1, TMEM109, TPP1, IRF5, NFIC, ZFP36, PML, EVI2B, LSS, TMEM107, FOXJ2, PPM1H, IFI35, RPS11, PNPLA6, GOLGA8N, ADA, RIN3, ATP6V0A1, ANPEP, CIITA, C2
Column: 41467_2020_16217_MOESM7_ESM.xlsx-ISG_mono-Unnamed_1
Caption: in each of the analyzed cell types. We observed that 165, 30, 129, and **4**  Supplementary Data 4

Genes (99): TNFSF9, IL27, EDN1, FAM3B, IL18, IL32, FASLG, TNFSF13B, TSLP, MIF, CXCL2, THPO, TNFSF10, IL10, IL36G, CXCL10, IL36A, CCL21, IFNK, IFNG, CXCL16, IFNE, IL5, VAV1, IK, PRL, IFNA8, IL13, IFNA21, IFNA14, CXCL13, IL24, CSF1, IL12B, IFNA10, C5, IL33, IL26, IFNA7, WNT3A, IL22, IL7, IFNA16, PF4, IL15, IL17A, IL16, CCL22, IL17C, TNFSF11, IFNL1, CXCL9, IFNA4, IFNW1, CD70, TNFSF12, TNFSF13, AIMP1, CXCL12, IL3, IL4, IFNB1, IL36B, CCL3, CXCL8, IL36RN, CCL2, CCL11, IL1B, TNFSF15, CD40LG, CSF2, CRH, CSF3, CCL5, CCL15, IFNA2, CXCL17, IL1A, LIF, WNT5A, IL1RN, EBI3, EPO, CXCL1, SPP1, WNT1, IFNA6, IL2, SCGB1A1, IL17F, IFNA17, TNF, IL21, OSM, IL6, FLT3LG, CNTF, IFNA5
Column: 41467_2020_16217_MOESM6_ESM.xlsx-Sheet0-Supplementary_Data_3_Z-score_of_shared_upstream_regulators_defined_as_cytokines_determined_by_Ingenuity_Pathways_Analysis
Caption: pDCs during ZIKV infection included members of the tumor necrosis factor family, colony-stimulating factors (CSF1–**3**)  Supplementary Data 3

Paper: PMC7229207 (part 8 of 8)
